Paper: PMC11287127
Gene lists read by software from the paper's tables and supplementary files (Rummagene). Names were converted to human gene symbols, whatever the organism studied; row order is not kept.

Column: Table1.XLS-human_epithelium_VS_mesenchyme-Unnamed_0
Genes (1440): A2M, AARD, ABCA3, ABCA6, ABCA8, ABCC1, ABCC3, ABCG2, ACADL, ACP3, ACP5, ACSS1, ACTG2, ACTL6B, ACVRL1, ADA2, ADAM28, ADAM33, ADAM7, ADAMTS12, ADAMTS17, ADAMTS2, ADAMTS6, ADD2, ADD3, ADGRA2, ADGRF5, ADGRG1, ADGRV1, ADHFE1, ADRA2A, ADRB2, AFF2, AGBL2, AGR2, AGRN, AHNAK2, AHR, AHSP, AIF1, AIPL1, AKAP1, AKAP12, AKAP14, AKAP7, AKNAD1, ALDH4A1, ALPK3, ALX1, ALX4, AMPH, ANGPTL1, ANGPTL7, ANKRD20A1, ANKRD22, ANKRD29, ANKRD44, ANKRD65, ANO9, ANXA1, ANXA3, ANXA8, AP1M2, APCDD1L, APLNR, APOBEC3C, APOBEC3G, APOD, APOL2, AQP1, AQP10, AQP3, AR, ARAP2, ARAP3, ARFGEF3, ARHGAP26, ARHGAP30, ARHGAP31, ARHGAP6, ARHGAP8, ARHGDIB, ARHGEF16, ARHGEF19, ARHGEF37, ARHGEF5, ARHGEF6, ARL2BP, ARL4C, ARRDC1, ASB2, ASIP, ASPN, ASS1, ASXL3, ATF3, ATF6B, ATG4D, ATP13A2, ATP13A4, ATP1B1, ATP1B2, ATP2B1, ATP2C2, ATP6V0E2, ATRNL1, AVPR1A, B3GALT2, B3GAT1, B3GNT4, BAIAP2L1, BARX2, BCAM, BCAS4, BCAT2, BCL2A1, BCL2L10, BCL2L11, BCL6B, BDH1, BDNF, BEST3, BEX1, BGN, BICC1, BICDL2, BIK, BLACAT1, BLID, BLNK, BMP5, BNC1, BNIPL, BRME1, BSPRY, BTC, BTG2, BTN1A1, C11orf96, C14orf39, C16orf54, C19orf38, C1QL1, C1QTNF7, C1S, C1orf116, C1orf210, C1orf54, C2CD2, C3AR1, C3orf52, C3orf70, C4BPB, C5orf46, C6orf132, C6orf141, C6orf52, CA12, CA9, CABLES1, CACNA1C, CACNA1G, CACNA1I, CALB1, CALML3, CAMK1G, CAMSAP3, CAPN1, CAPN14, CAPNS2, CARD14, CASP1, CASP10, CASZ1, CATSPERG, CBFB, CBLC, CBLN2, CBS, CCDC102B, CCDC125, CCDC171, CCDC178, CCDC187, CCDC24, CCDC80, CCDC88A, CCDC88C, CCDC89, CCKBR, CCL2, CCM2L, CCN4, CD164L2, CD248, CD302, CD34, CD44, CD5, CD9, CD93, CDC42BPG, CDC42SE1, CDC50B, CDCP1, CDH1, CDH10, CDH11, CDH3, CDH5, CDH6, CDHR1, CDK18, CDKN1A, CDS1, CEBPA, CELF2, CELSR1, CELSR2, CEND1, CENPK, CEP126, CERS3, CFAP144, CFAP57, CFD, CFH, CFHR2, CGB7, CGN, CH25H, CHKB, CHMP4C, CHN1, CHRNA1, CHRNA9, CHST1, CHST2, CHST8, CHST9, CHSY3, CIDEA, CIMAP1C, CIMAP3, CIMIP5, CITED4, CKB, CKMT1A, CKMT1B, CLCN4, CLDN1, CLDN19, CLDN3, CLDN4, CLDN5, CLDN6, CLDN7, CLEC1A, CLIC5, CLIC6, CLMB, CLMP, CLSTN2, CMKLR1, CMTM7, CNGB1, CNKSR1, CNR1, CNRIP1, COBLL1, COCH, COL10A1, COL12A1, COL13A1, COL14A1, COL17A1, COL1A1, COL1A2, COL23A1, COL25A1, COL26A1, COL3A1, COL4A5, COL4A6, COL6A3, COL6A5, COL9A3, COLEC12, COLGALT2, COMT, COPZ2, CORO2A, COX7A1, CPED1, CPVL, CRABP1, CRB3, CREB5, CRISPLD2, CRTAC1, CRYAB, CRYBG1, CRYBG2, CRYM, CTHRC1, CTSK, CTSV, CUX2, CXADR, CXCL12, CXCR4, CXXC5, CYB561, CYFIP2, CYGB, CYP26B1, CYP2S1, CYP2W1, CYP4B1, CYS1, CYTH1, CYTL1, DAAM2, DACH2, DACT1, DACT2, DACT3, DBH, DBNDD1, DCAF12L2, DCN, DDIT4, DDR1, DDR2, DENND2D, DENND3, DGKH, DHRS3, DIPK1C, DIPK2B, DISP3, DKK2, DKK3, DKK4, DLC1, DLG5, DLX1, DMKN, DMTN, DNAJC12, DNASE2, DOCK10, DOCK11, DOK5, DPYSL4, DRC10, DRD1, DRD2, DRP2, DSC1, DSC2, DSC3, DSEL, DSG2, DSG3, DSP, DTX1, DUOX1, DUOXA1, DUSP1, DUSP23, DYNLRB2, DYSF, EBF1, EDAR, EDIL3, EDN3, EDNRA, EEPD1, EFNA1, EFNA3, EGFLAM, EGR3, EHF, EID3, EIF3CL, EIF4E3, ELF3, ELL2, ELMO1, ELMO3, ELMOD1, ELOVL2, ELOVL3, ELOVL4, EMCN, EMILIN1, EMP1, ENC1, ENPP1, ENPP4, ENTPD3, ENTREP1, EPAS1, EPCAM, EPDR1, EPHA1, EPHA2, EPHA3, EPHA5, EPHB2, EPHX3, EPN3, EPPK1, EPS8L2, EPSTI1, ERBB3, ERICH5, ERP27, ESPN, ESRP1, ESRP2, ETS1, ETS2, EVPL, EYA4, EZR, F10, F11R, F13A1, F2RL1, F7, FAAH, FAAH2, FAIM2, FAM133A, FAM162B, FAM167A, FAM184A, FAM241B, FAT2, FAT4, FATE1, FBN1, FBXL7, FBXO17, FBXO2, FBXO32, FBXO41, FCGBP, FDXR, FERMT1, FFAR4, FGF10, FGF13, FGF23, FGF3, FGF7, FGFR2, FGL1, FHIP1A, FKBP7, FLI1, FLT1, FMNL1, FMO2, FN1, FNDC1, FNDC11, FOS, FOXE1, FOXF1, FOXF2, FOXI3, FOXN1, FREM2, FRMPD4, FRRS1, FSTL4, FUT1, FXYD3, FZD4, FZD5, FZD6, FZD8, G0S2, GAA, GABRE, GABRQ, GABRR1, GAD1, GALNT10, GALNT3, GALNT6, GALNTL6, GALR1, GARIN5A, GAS1, GAS6, GATM, GBP1, GBP6, GBP7, GCNT2, GCNT3, GCSAM, GDF10, GDF5, GDF7, GFPT2, GFRA1, GGT6, GHR, GIMAP4, GIMAP7, GJA3, GJB2, GJB3, GJB5, GJB6, GK3, GLB1L2, GLT8D2, GLYATL2, GMFG, GMPR, GNB4, GNG11, GNG8, GNMT, GP2, GPC1, GPR153, GPR27, GPR52, GPRASP1, GPRIN1, GPX2, GRB7, GREM2, GREP1, GRHL1, GRHL2, GRHL3, GRIA1, GRIA3, GRIN2D, GRK5, GRTP1, GSTA1, GSTM3, GSTM5, GUCY1B1, GUCY2D, GXYLT2, GYPC, H2AC12, H2AC20, H3C2, HAND2, HAPLN1, HAPLN3, HAS3, HBA1, HBA2, HBB, HBG1, HBG2, HBM, HDAC9, HDHD3, HERC6, HES2, HES6, HEY1, HEY2, HHEX, HLX, HMCN1, HOMER2, HOOK1, HOOK2, HOPX, HPGD, HPN, HRK, HSBP1L1, HSD17B14, HSD17B2, HSPA12B, HSPB8, HTATIP2, HTRA1, HTRA3, ICA1, IFIH1, IFNLR1, IGFBP3, IGFBP7, IGFL4, IGSF9, IGSF9B, IL16, IL18R1, IL1RAPL2, IL1RN, IL22RA1, IL23A, IL2RB, IL36RN, IL6R, INHBA, INPP5J, INSC, IQANK1, IRAK3, IRF6, IRX1, IRX2, IRX3, IRX5, ISG15, ISL1, ISL2, ISLR, ITGA1, ITGA2, ITGA3, ITGA8, ITGAV, ITGB3, ITGB4, ITGB6, ITIH5, ITPR3, JAG2, JAKMIP3, JAZF1, JCAD, JPH3, JPH4, JUN, JUP, KANK2, KANK4, KAT2B, KAZALD1, KCNA1, KCNA5, KCNE3, KCNE4, KCNE5, KCNH8, KCNIP3, KCNJ15, KCNJ5, KCNJ8, KCNK10, KCNK6, KCNQ2, KCNQ4, KCNQ5, KCNS3, KCNT2, KCTD11, KCTD12, KCTD14, KDELR3, KDF1, KDR, KHK, KIAA1210, KIAA1671, KIAA1755, KIF12, KIF1A, KIF26B, KIF5A, KIT, KLC3, KLF2, KLF5, KLHDC9, KLHL1, KLHL41, KLK11, KLK13, KLRB1, KLRG2, KREMEN2, KRT13, KRT14, KRT15, KRT16, KRT17, KRT18, KRT19, KRT222, KRT24, KRT27, KRT32, KRT5, KRT6A, KRT6B, KRT6C, KRT7, KRT71, KRT75, KRT8, KRT80, KRT86, KRTAP12-1, KRTAP2-3, KRTCAP3, KSR2, L1TD1, L3MBTL4, LAD1, LAMA2, LAMA4, LAMA5, LAMB3, LAMC2, LAMC3, LAMP3, LAMP5, LANCL3, LARGE2, LASP1NB, LCA5, LCK, LCN12, LDB2, LEF1, LEMD1, LGALS1, LGALS3, LGALS3BP, LGALS7, LGALS7B, LGALS9B, LGALS9C, LGR6, LHFPL6, LHX6, LHX8, LIF, LIMCH1, LIMK2, LIPG, LIX1L, LLGL2, LOX, LOXL4, LPAR1, LPIN2, LRATD1, LRATD2, LRFN5, LRRC17, LRRC3B, LRRC4B, LRRN3, LRRTM1, LRRTM4, LSAMP, LSP1, LSR, LSS, LTB4R, LTBP1, LUM, LYPD1, LYPD3, LYPD6, LZTS1, MAB21L1, MAB21L2, MAB21L4, MACC1, MADCAM1, MAF, MAFB, MAL2, MAN1A1, MANBA, MANSC1, MANSC4, MAOA, MAP3K21, MAP3K9, MAP7, MAPK13, MAPRE3, MARCHF2, MARCHF9, MARVELD2, MARVELD3, MATCAP2, MATN3, MBNL3, MBP, MCRIP2, ME1, ME3, MEF2C, MEGF10, MEGF11, MEIS1, MET, MFAP4, MFSD2A, MFSD6L, MGP, MINAR1, MISP, MKRN3, MKX, MLXIPL, MNS1, MPP7, MPPED1, MPZL2, MR1, MROH9, MSRA, MSRB3, MSX1, MT1E, MT1F, MTCL1, MUC15, MVP, MXRA8, MYBL1, MYCL, MYCT1, MYH14, MYL3, MYLIP, MYO3B, N4BP2L1, NALF1, NAP1L3, NBEAL2, NCKIPSD, NCMAP, NCOR2, NDNF, NDST3, NECTIN1, NECTIN4, NEFM, NEIL1, NEK7, NEK8, NELL2, NES, NGF, NHERF1, NID1, NIPAL3, NKAIN1, NKD2, NKX2-3, NKX3-1, NMNAT2, NMU, NOSTRIN, NOXA1, NPAP1, NPC2, NPM2, NPPC, NPW, NR1D1, NR2F1, NRGN, NRP1, NRXN1, NRXN3, NT5E, NTF4, NTMT2, NTN4, NUDT14, NUDT18, NUDT7, NUPR1, NUPR2, OAF, OCLN, ODAM, OGN, OLFM1, OLFML1, OLFML2B, OMD, OPCML, OR51M1, OR6Y1, OSBP2, OSGIN1, OSR2, OTOS, OTUB2, OTX1, OVCH2, OVOL2, PABPC4L, PABPC5, PACRG, PADI3, PAK6, PALM2AKAP2, PALMD, PANX2, PAPLN, PAPPA2, PAQR5, PARD6A, PARD6B, PARM1, PAX9, PBX3, PCDH10, PCDH11X, PCDH17, PCDH18, PCDH19, PCDH8, PCDH9, PCOLCE, PDE3A, PDE5A, PDE7B, PDGFA, PDGFRB, PDGFRL, PDK2, PDLIM1, PDLIM3, PDLIM4, PDPN, PDZRN3, PDZRN4, PEAR1, PEBP4, PECAM1, PENK, PERP, PEX11G, PGCKA1, PGGHG, PHEX, PHF24, PHKA1, PHYHIP, PHYHIPL, PI15, PID1, PIERCE1, PIEZO2, PIK3CD, PINLYP, PIPOX, PITX1, PITX2, PKP1, PKP2, PKP3, PLA2G4F, PLAU, PLAUR, PLCB1, PLCD3, PLCL1, PLEK2, PLEKHA4, PLEKHA7, PLEKHF1, PLEKHG3, PLEKHG6, PLEKHN1, PLLP, PLP2, PLPP2, PLPP3, PLPP4, PLPPR1, PLPPR4, PLVAP, PLXNB1, PLXND1, PMEL, PMP22, PNOC, PODNL1, POGLUT3, POSTN, POU2F2, POU5F1B, PPFIA2, PPIP5K1, PPL, PPP1R13L, PPP1R3C, PPP2R2B, PPWD1, PRDM16, PRDM5, PRDM6, PREX1, PREX2, PRICKLE1, PRKCG, PRKD1, PRKX, PRND, PROM2, PROS1, PROX1, PRPH2, PRR15L, PRR16, PRR32, PRR36, PRRG2, PRRG3, PRRG4, PRRX1, PRRX2, PRSS16, PRSS23, PRSS35, PRSS8, PRTG, PRXL2A, PSIP1, PSTPIP1, PTGER2, PTGER4, PTGFR, PTGIS, PTH1R, PTHLH, PTN, PTPN3, PTPN5, PTPN6, PTPRF, PTPRG, PTPRT, PTPRZ1, PTX3, PURG, PVALB, PYGL, PYGO1, PYROXD2, QPRT, RAB11FIP1, RAB20, RAB25, RAB3IP, RAB7B, RAC2, RADIL, RAET1L, RALGPS1, RAMP1, RAP1GAP, RAP1GAP2, RARB, RASAL1, RASD1, RASEF, RASGEF1C, RASL12, RASSF5, RASSF6, RASSF7, RASSF8, RAVER1, RBBP8NL, RBM47, RBMS3, RBP4, RBPMS2, RCAN2, RCBTB2, RDH16, RECK, REEP1, REEP2, REM2, RFLNB, RFTN2, RGCC, RGL3, RGMB, RGS10, RGS17, RHBDF2, RHBDL1, RHBDL3, RHOJ, RHOV, RIC3, RIMKLA, RIPK4, RIPPLY3, RLN2, RNF112, RNF150, RNF175, RNF208, RNF43, ROBO2, ROBO4, RORB, RSPO2, RSPO3, RUNX1T1, RUNX2, RUNX3, RXRB, S100A10, S100A11, S100A14, S100A16, S100A2, S100A3, S100A4, S1PR1, S1PR3, SACK1B, SACK1G, SACK1H, SAMD9L, SAT1, SATB2, SCARF2, SCEL, SCML1, SCML4, SCN5A, SCPEP1, SCUBE3, SDC2, SDK2, SDR39U1, SDR42E1, SECTM1, SEL1L3, SEMA3E, SEMA4A, SEPTIN11, SERHL2, SERPINB13, SERPINB2, SERPINB5, SERPINB9, SERPINF1, SERTM1, SEZ6L, SFN, SFRP2, SFRP4, SFRP5, SGCD, SGMS2, SGPP2, SGSM1, SH2B3, SH2D3A, SH3RF2, SHC4, SHH, SHISA9, SHTN1, SIAH3, SIX1, SIX2, SLA, SLAIN1, SLAMF9, SLC11A1, SLC16A10, SLC16A11, SLC16A13, SLC16A2, SLC17A9, SLC22A23, SLC25A21, SLC25A4, SLC27A6, SLC2A1, SLC2A9, SLC35B3, SLC35F2, SLC35F3, SLC37A4, SLC38A1, SLC38A5, SLC43A1, SLC47A1, SLC48A1, SLC67A1, SLC7A5, SLC8A3, SLC9A3, SLC9A5, SLCO1C1, SLCO2A1, SLCO4A1, SLCO5A1, SLFN11, SLIT3, SLITRK4, SLITRK5, SLITRK6, SMIM13, SMOC2, SMPDL3B, SMTNL2, SNAI1, SNCG, SNED1, SNTB1, SNX18, SORBS2, SORL1, SOX14, SOX15, SOX18, SOX2, SOX5, SOX7, SP5, SP6, SP7, SPEF1, SPIN4, SPINK2, SPINT1, SPINT2, SPMIP5, SPMIP8, SPN, SPOCK2, SPR, SPRED1, SPRR1B, SPTB, SRPX2, ST14, ST6GALNAC2, STAP1, STAP2, STARD10, STARD13, STC1, STC2, STEAP3, STK33, STON2, STPG1, STUM, STXBP2, SUSD5, SVEP1, SYCP2, SYK, SYNE1, SYNE4, SYNGR2, SYNM, SYNPR, SYT17, SYT7, SYT8, SYTL1, SYTL2, SYTL3, TACSTD2, TAGAP, TAGLN, TAGLN2, TAPBP, TBC1D2, TBX1, TBX2, TBX3, TC2N, TCF20, TDRD7, TDRKH, TENT5B, TESC, TEX47, TFAP2B, TFAP2C, TFAP2E, TFCP2L1, TGFBI, TGM1, THBD, THRB, THSD7A, TIE1, TINCR, TLE2, TLR2, TLR5, TM4SF1, TM4SF18, TM7SF2, TMEM100, TMEM119, TMEM125, TMEM130, TMEM132C, TMEM158, TMEM176A, TMEM176B, TMEM178A, TMEM196, TMEM200C, TMEM204, TMEM26, TMEM270, TMEM40, TMEM47, TMEM52, TMEM54, TMEM79, TMOD4, TMPRSS13, TMPRSS4, TMSB15A, TNFAIP1, TNFAIP6, TNFRSF11A, TNFRSF11B, TNFRSF12A, TNFRSF19, TNFSF10, TNFSF15, TNK1, TNN, TNNI3, TNNT1, TNNT3, TOX, TOX2, TP53AIP1, TP63, TP73, TPBG, TPPP, TRADD, TRAF4, TRAK1, TRIB2, TRIL, TRIM29, TRIM72, TRIM73, TRMT9B, TRPC1, TRPC4, TRPS1, TRPV4, TRPV6, TSPAN11, TSPAN32, TSPEAR, TSTD1, TUBA1C, TUBA4A, TUBB2B, TUFT1, TWIST1, TWIST2, UCP2, UNC13C, UPK3B, UPP1, USH1G, USP2, USP43, VAMP8, VAT1L, VCAM1, VGLL1, VIM, VIPR1, VIT, VSNL1, VSTM5, VWA2, VWDE, WASF3, WDR6, WFDC2, WIF1, WIPF1, WIPF3, WNK4, WNT10A, WNT10B, WNT3A, WNT4, WNT6, WNT7B, WNT9A, WWTR1, XKRX, YPEL4, ZBED2, ZBTB7C, ZCCHC24, ZDHHC11B, ZDHHC12, ZEB1, ZEB2, ZFHX2, ZFP42, ZFPM2, ZG16B, ZMAT4, ZNF385C, ZNF479, ZNF491, ZNF521, ZNF620, ZNF750, ZP3, ZSWIM6

Column: Table1.XLS-human_DE-cap_VS_DE-bell-Unnamed_0
Genes (188): ACTA2, ADAMTSL2, ADD2, ADORA2B, ADRA2A, AJAP1, ALDOC, ALPL, ANXA8, ARL17A, ARL17B, ASCL4, BHLHE41, BMP2, BMP3, BPIFB4, BTC, CA2, CA9, CADPS, CALB1, CAVIN3, CCN1, CD40, CFH, CHGB, CHST6, CISD3, CLDN1, CLDN7, CLU, CNGB1, COL15A1, COL1A1, COL22A1, COL8A1, COX4I2, COX7A1, COXFA4L2, CRABP1, CRLF1, CSGALNACT1, CUX2, CXCL12, CYP27A1, DDIT4, DEFA5, DEPP1, DIRAS3, DLX6, DMP1, DSG1, ECRG4, EDAR, EMP3, EPDR1, FAM167A, FBXO2, FGF20, FJX1, FLRT3, FST, FXYD2, FXYD5, FYB2, FZD1, FZD10, FZD5, GALNT16, GLB1L3, GOLGA6L10, GOLGA6L9, GPM6A, GRP, GYPC, GZMA, H1-1, H1-5, H2AC14, HBA1, HBA2, HBB, HBG1, HBG2, HES6, HLA-C, HOPX, HPGD, HS3ST4, HUNK, ICAM1, IFITM2, IGFBP7, IL1RN, IL32, KIRREL1, KLF4, KREMEN2, KRT7, KRT75, LEF1, LGALS1, LGALS7B, LGALS9C, LGI2, LIN28B, LMCD1, LMO1, LRRC37A2, LSP1, LTB, LZTS1, MME, MOCS1, MOXD1, MROH9, MSX1, MT1E, NCOR2, NGFR, NKAIN4, NLGN1, NOL3, NPBWR1, OLFM3, OSGIN1, P3H2, PARM1, PCP4, PCP4L1, PDPN, PGPEP1, PLA2G7, PLAT, PLP1, PLPP2, PODXL, POMC, POSTN, POU2F2, PRDM1, PRKCA, PRKCG, PROCR, PTHLH, PTPRT, RAB38, RBP7, RDH16, RGS2, S100A2, SAXO4, SCG5, SEMA3E, SEZ6L, SIX1, SLC16A3, SMARCB1, SMDT1, SPARCL1, SPON1, SPRR1B, STAP1, SULT1E1, SYNE4, SYNPR, TAC3, TDRD7, TENM1, TGFB1I1, TGM2, TM4SF1, TMC4, TMEM37, TNFRSF11B, TNFRSF21, TRIM36, TRPM3, TSHZ2, TSPEAR, UBASH3B, UBE2QL1, UNC5C, USP44, WNT10A, WNT16, ZBTB7C, ZNF66

Column: Table1.XLS-human_DM-cap_VS_DM-bell-Unnamed_0
Genes (106): A2M, ADAM28, ADAMTS19, ALAS2, ANGPTL1, APOD, ARRB1, C12orf75, CCN4, CDH13, CH25H, CHSY3, CLEC14A, CLU, CMKLR1, CNR1, COL18A1, COL8A2, CPAMD8, CPLX4, CPVL, CRLF1, CTSV, CXCL12, CXCL14, CYP26B1, DCX, DDIT4, DKK1, DKK2, DLX3, DLX4, DSP, ECEL1, ECHDC2, EGR3, EPCAM, ESAM, EYA4, FAM162B, FANCB, FGF19, FGF3, FGF9, FHOD3, GAP43, GLIS1, GZMA, H3C3, H4C3, HBA1, HBA2, HMMR, HSD11B2, HTRA3, INHBA, IRX2, KNL1, LAMA5, LNX2, LRRN3, LRRTM1, MAP6, MINAR1, MOB3B, NALF1, NCALD, NDNF, NXT2, OPCML, PCDH18, PENK, PERP, PKDCC, PKNOX2, PLPPR4, PPP1R1B, PRRT2, PTCH2, RERG, RGMB, RGS2, RNASE1, RNF144B, RORB, RSPO2, RSPO3, RSPO4, S100B, SCG5, SCUBE1, SDC3, SFRP1, SHC2, SNED1, STC1, SULF2, TFAP2C, TNC, TNMD, TNNI1, TP63, WHRN, WIF1, WNT11, XKR4
